Source: Rummagene, which extracts columns of genes from supplementary tables. Genes are given as human symbols even where the study used another organism, and not in the table's order.

Genes (67): ZBP1, DIABLO, USP22, CYLD, PLK1, TNFRSF21, LEF1, TLR3, FAS, MAPK8, DNMT1, ID1, BACH2, SLC39A7, FLT3, TNF, MLKL, IDH1, HSPA4, SIRT3, FADD, RIPK1, MAP3K7, HDAC9, SIRT2, EGFR, OTULIN, HAT1, STAT3, SIRT1, TNFRSF1A, SQSTM1, APP, HSP90AA1, AXL, TSC1, FASLG, BCL2, RIGI, TNFRSF1B, BRAF, TARDBP, MYCN, CASP8, KLF9, BCL2L11, STUB1, MYC, RIPK3, MPG, ALK, GATA3, IPMK, IDH2, SPATA2, ATRX, BNIP3, PANX1, TERT, TRIM11, ITPK1, TRAF2, TNFSF10, RNF31, CDKN2A, CFLAR, CD40
Column: Table1.DOCX-0-Genes
Caption: Click here for additional data file

Genes (9): LEF1, TNFRSF1B, SLC39A7, FASLG, BCL2, FLT3, PLK1, BNIP3, TNFRSF21
Column: fgene-13-842218.nxml--Genes
Caption: LEF1, PLK1, SLC39A7, TNFRSF1B, and TNFRSF21 with prognostic significance in PFS analysis were obtained (**Table 3**)  Necroptosis genes with prognostic significance in progression-free survival analysisBCL2FASLGFLT3BNIP3LEF1PLK1SLC39A7TNFRSF1BTNFRSF21

Paper: PMC8888972
